Source: Rummagene, which extracts columns of genes from supplementary tables. Genes are given as human symbols even where the study used another organism, and not in the table's order.

Genes (971): A2M ABCA10 ABCA13 ABCA8 ABCC12 ABCC4 ABCF3 ABCG1 ABCG2 ABCG8 ABLIM3 ACAD9 ACADS ACBD6 ACOT2 ACSF2 ACSM4 ACTG1 ACTN2 ACTRT1 ADAM12 ADAM22 ADAM7 ADAMTS14 ADAMTS6 ADAMTS9 ADD3 ADGRA2 ADGRE5 ADGRL3 ADGRV1 AFF3 AFP AGAP2 AGBL5 AGO1 AGR2 AGRN AHCY AKR1B1 AKT1S1 ALDH1A1 ALK ALMS1 AMBRA1 AMOT AMPD1 ANAPC16 ANGEL2 ANGPT4 ANKFY1 ANKRD1 ANKRD20A1 ANKRD26 ANKRD36C ANKRD50 ANKRD53 ANO4 AP5S1 APC APC2 APLP2 APMAP APOBEC1 APOL3 AQR AR AREL1 ARFGEF1 ARHGAP5 ARHGEF18 ARID1B ARMCX6 ARSB ARSJ ARX ASCC3 ASCL1 ASPG ATAD1 ATCAY ATF4 ATF5 ATF6 ATG14 ATG16L2 ATG2B ATOH8 ATP11A ATP23 ATP7B ATPAF1 ATRX AWAT2 AXDND1 AZIN2 B3GAT2 BAHCC1 BAIAP3 BAP1 BATF2 BAZ2A BBOF1 BCDIN3D BCL11B BEST4 BHLHA9 BICC1 BLTP2 BMS1 BPTF BSN BTG4 BTN3A2 BTN3A3 C10orf95 C19orf67 C1orf216 C21orf91 C2CD3 C2orf68 C3orf70 C5 C6orf47 C7 C9orf72 CACNA1B CALD1 CAPN6 CARD11 CARF CASP2 CASP8AP2 CASQ1 CAVIN1 CBL CBX2 CCDC136 CCDC146 CCDC148 CCDC170 CCDC66 CCDC74A CCER2 CCN2 CCT8L2 CD22 CD81 CD86 CDADC1 CDC14B CDH1 CDKN2AIP CECR2 CENPO CEP250 CERK CFAP221 CFAP251 CFAP410 CFAP46 CFAP47 CFAP58 CFAP61 CFAP65 CFAP69 CGNL1 CH25H CHD3 CHD6 CHD9 CHLSN CHRNB1 CIMIP2B CIROZ CLC CLCA4 CLIC4 CLMN CLSTN1 CLUH CMIP CMTR2 CNOT1 CNOT10 CNST CNTN1 COL11A1 COL11A2 COL22A1 COL4A1 COL6A5 COL6A6 COPB2 COPG2 CPNE2 CPSF7 CPT1B CPT2 CSPG4 CSRNP3 CSTF3 CT45A10 CTNNAL1 CTR9 CTSO CXXC1 CYP11B1 CYP26C1 CYP2D6 CYP3A4 CYP46A1 CYP4X1 DAGLA DAPP1 DBF4 DCBLD1 DCDC1 DCHS1 DCHS2 DDC DEDD DENND4B DENND5A DGKQ DGKZ DHX15 DHX37 DKK2 DKK3 DLG4 DLG5 DLGAP2 DLGAP3 DMAC2L DMKN DNAH14 DNAH3 DNAJC14 DNM1 DOCK1 DOCK11 DOCK2 DOCK5 DOCK9 DPYSL5 DSC3 DUSP4 DYNC1I2 DYTN EDC4 EFCAB6 EFCAB7 EFEMP2 EGFR EHD4 EHF EID1 EIF2AK1 EIF2B3 EIF3CL EIF4ENIF1 EME1 EML1 ENPP2 ENPP4 ENTPD8 EPB41L1 EPCAM EPHA7 EPHB1 EPHB6 ERC1 ERF ERI2 ERRFI1 ESR1 EVC EVI5L EXOC3L4 EXPH5 F7 FAM117B FAM13A FAM151B FAM171A1 FAM220A FAM228A FAM76B FAN1 FANCG FBXL2 FBXO24 FBXO38 FBXO5 FBXW7 FCRL4 FER1L6 FERRY3 FIP1L1 FKBP1B FKBP9 FLT1 FLT4 FN1 FNIP1 FOXP4 FREM2 FRMPD1 FSBP FTHL17 FXR1 GAB4 GABRR3 GALNT3 GALNT5 GALT GARNL3 GAS6 GATA3 GBA3 GDPD3 GDPD5 GGCT GIMAP8 GJC3 GKN1 GLCCI1 GLDC GLI1 GLP1R GMCL1 GNAQ GNG4 GNL3L GNPAT GNPTAB GOLGA2 GOLGA4 GOPC GPC2 GPNMB GPR149 GPR150 GRIK3 GRIN2B GRIN2D GRK5 GTF3C4 GTSF1L GUCY1A1 H1-5 HABP4 HAUS8 HCFC1 HCN2 HDHD5 HDX HEATR9 HECTD4 HEG1 HELZ HERC2 HES1 HIP1R HLA-A HLCS HNRNPA2B1 HNRNPA3 HNRNPUL2 HOOK2 HOXA11 HOXD11 HPD HRNR HROB HSF5 HSPA13 HSPG2 HUWE1 HYDIN ICE1 IFNA7 IFT70A IFT81 IGBP1 IGDCC4 IGF1R IGF2BP2 IGF2BP3 IGF2R IGFBPL1 IGSF1 IHO1 IL18 IL18R1 IL6ST IL7R INO80D INPP5F INSIG1 INSYN2B INTS6 INTS9 IP6K1 IQCN IRF6 IRX1 ISG20L2 ITGAV ITPKA ITPR1 JAK1 JCAD JPH4 KALRN KAT2A KAT7 KATNIP KAZN KBTBD2 KCNA10 KCNA2 KCNC3 KCNJ6 KCNN4 KCNQ5 KDM1A KDM3B KIAA0232 KIAA1191 KIAA1328 KIAA1549L KIAA2012 KIF16B KIF27 KIF6 KLHL34 KMT2C KMT2D KRT1 KRT6B KRTAP5-9 KRTAP6-2 KRTAP9-4 L1TD1 L3MBTL1 LAMC2 LEF1 LENG8 LHX1 LMF2 LMO7 LONP1 LOXL2 LPA LPAR4 LPIN1 LRATD1 LRIT1 LRRC10 LRRC27 LRRC4B LRRC7 LRRC73 LRSAM1 LRTM3 LSG1 LUC7L3 MAFB MAGEA8 MAGEB2 MALRD1 MAMLD1 MAP2K4 MAP3K12 MAPK13 MAPKAP1 MARCKSL1 MARF1 MAST4 MATR3 MBD3 MBD6 MBOAT2 MC2R MCAT MCM2 MCOLN1 MCRS1 MDM2 ME2 MED24 MEGF9 MELTF METAP2 MIA2 MICAL1 MICAL3 MID2 MIDEAS MIGA1 MISO1 MKI67 MLST8 MMRN1 MOB1B MON2 MPZL2 MROH1 MRPL24 MRPS25 MSANTD3 MSL2 MST1 MTERF2 MTERF4 MTFMT MTSS1 MUC17 MUC19 MUC5B MXRA5 MYBBP1A MYH11 MYH7B MYO16 MYO5A MYO5B NAPEPLD NASP NBPF10 NBPF11 NBPF3 NBPF9 NCAN NCBP3 NCKAP5L NCOA5 NCOR1 NCR3LG1 NDC1 NDC80 NDST1 NDUFA6 NEK6 NES NF1 NFE2L3 NIBAN2 NIF3L1 NIPA2 NLRP4 NLRP5 NOC4L NOL12 NOL4L NOS1 NOS3 NOX5 NR1D1 NRAP NSD1 NSD2 NSF NTRK2 NUMA1 NUP153 NUTM2E NWD2 OBI1 ODC1 OGDHL OPN1LW OR10Q1 OR2T3 OR4K13 OR52N1 OR56A5 OR5B12 OR6K3 OR6N2 OR8K3 OTOF OTP OXNAD1 P4HA2 PAIP1 PALS1 PALS2 PAN2 PANX1 PAPPA2 PAPSS2 PARVG PAXIP1 PBDC1 PCDH18 PCDHA13 PCDHA3 PCDHAC1 PCDHB2 PCDHB7 PCDHB8 PCDHGA4 PCDHGC4 PCF11 PCK2 PCLO PCMTD2 PCNT PCNX2 PDCL2 PDE4B PDE4C PDE7A PDLIM7 PDZD2 PDZRN4 PGAP4 PGBD5 PHC1 PHC3 PHKA1 PHKA2 PHLDA2 PIBF1 PIDD1 PIEZO2 PIGM PIK3C3 PIK3CA PIWIL3 PKN3 PLCZ1 PLD5 PLEK PLEKHA5 PLEKHG4 PLEKHH3 PLEKHM2 PLK2 PLOD2 PLXNA3 PLXNB3 PNP PNPLA8 POLE POLK POLQ POLR1A POM121 POTEG POU3F4 POU5F1 PPARGC1B PPP1R7 PPP1R9B PPRC1 PRAG1 PRAM1 PRDM9 PREX1 PRIM1 PRKD3 PROKR2 PROSER3 PRR13 PRR23C PRXL2C PTF1A PTGIS PTPN13 PTPN4 PTPN7 PTPRC PTPRH PTPRJ PTPRK PTPRS PTPRU PYROXD2 R3HDM1 RAB3GAP2 RAB40C RAD18 RALBP1 RALGPS1 RAPGEF4 RAPGEF5 RASAL2 RASIP1 RB1 RBBP4 RBM12B RBM14 RBM44 RBMXL3 REPS2 REST REV1 REV3L RFX4 RGS22 RHBDF1 RHOJ RIC1 RIMBP2 RNASE6 RNF212B RPGRIP1L RPL22 RPL6 RRP1B RSAD2 RSPH4A RUSC1 RYR1 RYR2 RYR3 SAGE1 SALL3 SAMD4A SAMHD1 SARM1 SARS2 SBNO2 SCAF1 SCG3 SCN10A SCN11A SCN2A SCYL1 SDHA SDK1 SEC14L5 SELENOS SEMA3D SERAC1 SERINC3 SERPINA11 SERPINC1 SERPIND1 SETMAR SEZ6 SHC2 SIGLEC1 SIGLEC15 SIL1 SIM2 SIN3A SLC10A6 SLC12A1 SLC17A1 SLC1A7 SLC23A3 SLC24A4 SLC25A40 SLC27A5 SLC2A10 SLC30A1 SLC3A2 SLC6A2 SLC7A4 SLC8A1 SLC8A2 SLC9A3 SLCO3A1 SLF2 SLFN12 SLIT2 SMARCE1 SMC1A SMC4 SMCHD1 SMPD4 SNRNP200 SNTG1 SOCS2 SON SORL1 SOWAHC SPAG9 SPARCL1 SPATA31D1 SPATA31F1 SPDEF SPDYA SPEG SPESP1 SPG11 SPINK5 SPNS3 SPOCK1 SPRR3 SPTA1 SRGAP2 SSH2 SSX3 STAT1 STAT2 STK11 STK39 STRAP STRN4 STS STXBP3 SUN2 SUPT20HL1 SV2B SYCP2 SYNE3 SYNJ1 SYNPO2 SYT10 SZT2 TAF2 TAF7L TAFAZZIN TAOK1 TAOK3 TBC1D10C TBC1D2 TBL1XR1 TCF20 TCF24 TCHHL1 TDRD6 TEAD4 TECPR2 TEX10 TEX261 TFAP2B THOP1 THRAP3 THSD4 TINAGL1 TINF2 TK1 TK2 TLE5 TLN2 TLNRD1 TLR10 TM4SF4 TM9SF1 TM9SF3 TMCO4 TMEM214 TMOD4 TMX3 TNFSF14 TNN TNRC6C TNXB TP53 TP53BP2 TPRKB TPTE2 TRANK1 TRAPPC12 TRAPPC14 TRHDE TRIM15 TRIM2 TRIM49B TRIM51G TRIML2 TRIP12 TRIP4 TRMT2B TSC2 TSEN54 TSKS TTI1 TTN TUT4 TUT7 UACA UBE2QL1 UBQLN1 UBQLN2 UBR3 UBXN4 UGGT2 ULK3 UMOD UMPS UNC119 UNKL URI1 USF3 USP17L1 USP17L2 USP19 USP24 USP30 USP34 USP42 USP47 USP6 VMP1 VPS39 VSIG1 VWA5B1 VWF WASHC2C WBP2NL WDR36 WDR4 WDR64 WDR7 WDR87 WNK3 WNK4 WTAP WWC1 WWC2 XDH ZAP70 ZAR1L ZBBX ZBTB14 ZC3H7B ZDBF2 ZFAND2B ZFHX4 ZFR2 ZGRF1 ZHX1 ZMYM5 ZNF106 ZNF180 ZNF250 ZNF280D ZNF354C ZNF407 ZNF429 ZNF439 ZNF440 ZNF443 ZNF451 ZNF454 ZNF493 ZNF525 ZNF530 ZNF555 ZNF557 ZNF579 ZNF580 ZNF592 ZNF608 ZNF628 ZNF630 ZNF655 ZNF662 ZNF665 ZNF689 ZNF708 ZNF737 ZNF80 ZNF804A ZNF814 ZNF845 ZNF891 ZNF90 ZNF93 ZSCAN5C ZWILCH ZWINT ZXDC
Column: 40478_2025_2001_MOESM4_ESM.xlsx-LumA-Hugo_Symbol

Genes (1019): ABCA12 ABCA7 ABCA8 ABCC4 ABCF3 ABCG2 ABCG8 ACACA ACAD10 ACAD9 ACOT2 ACRV1 ACSF2 ACSM4 ACTN2 ACTRT1 ADAM19 ADAM22 ADAM7 ADAMTS14 ADAMTS9 ADAMTSL2 ADD3 ADGRA2 ADGRE5 ADGRG6 ADGRV1 ADRA2C AFAP1L2 AFF3 AFG2A AFP AGRN AHCTF1 AHNAK2 AKT1 AKT1S1 ALAS2 ALDH1A1 ALKBH4 ALMS1 ALOX5 AMBRA1 AMD1 AMOT AMPD1 ANAPC16 ANK3 ANKAR ANKRD17 ANKRD30B ANKRD36 ANKRD53 ANKRD6 ANO4 APC APOL6 ARFGEF1 ARHGEF18 ARID1B ARL14 ARSB ARSL ARX ASAP3 ASCL1 ASH1L ASPG ATAD1 ATF4 ATG14 ATG16L2 ATOH8 AWAT2 AZIN2 B3GAT2 BACH2 BAHCC1 BAIAP3 BAP1 BATF2 BAZ2A BBOF1 BCDIN3D BCL11B BCLAF1 BCOR BEST3 BHLHA9 BOC BPIFA3 BPTF BRINP3 BSN BTG4 BTN2A2 BTN3A2 BTN3A3 BYSL C10orf67 C11orf58 C19orf67 C1QTNF4 C21orf91 C2orf68 C5 C6orf47 C6orf58 C9orf72 CA5B CABLES1 CACNA1B CACNG2 CADM4 CALD1 CAMSAP1 CARD11 CARF CARM1 CASP8AP2 CATSPERT CBL CC2D2A CCDC146 CCDC170 CCDC177 CCDC187 CCDC57 CCDC66 CCDC74A CCDC80 CCER2 CCL23 CD163 CDADC1 CDC6 CDH10 CDKN2AIP CENPF CENPO CEP128 CEP250 CEP85L CERK CERS3 CFAP221 CFAP251 CFAP46 CFAP47 CFAP58 CFTR CGNL1 CHAT CHD6 CHD9 CHLSN CHPT1 CIROZ CLCA1 CLCA4 CLDND2 CLEC2B CLMN CLTCL1 CLUH CMIP CMTR1 CMTR2 CNOT10 CNPY2 CNST CNTN5 COG4 COL25A1 COL4A1 COL6A3 COL6A5 COL7A1 COPG2 COQ4 CPAMD8 CPAP CPED1 CPSF7 CPT1B CR1 CROCC2 CRTAC1 CSH2 CSMD1 CT45A10 CTNNAL1 CTR9 CTSO CUBN CUX1 CYP26C1 CYP2A6 CYP2B6 CYP2C19 CYP2D6 CYP2E1 CYP46A1 CYP4X1 DAPP1 DBF4 DCHS1 DCLK2 DCLRE1B DDX60L DENND5A DHX15 DHX37 DIP2A DIP2B DIP2C DIXDC1 DKK3 DLG5 DLGAP3 DLX1 DMBT1 DMD DMKN DMRTA2 DNAH11 DNAH17 DNAH5 DNAH6 DNAH8 DNAJC3 DOCK11 DOCK9 DPP9 DPY19L1 DSC3 DSPP DUOX2 DYNC1I2 DYTN EDC4 EFCAB6 EFCAB7 EFEMP2 EGFR EHF EHHADH EIF2AK1 EIF2B3 ELAC2 EME1 EMILIN1 EMSY ENPEP ENPP2 ENTPD8 EPCAM EPHB1 ERBB4 ERC1 ERF ERRFI1 ESR1 ESRRB EVI5L EXOC1L EXOC3L4 EXT1 EZH1 FAM13A FAM151B FAM171A1 FAM181B FAM187A FAM217A FAM228A FAM229A FAM76B FAM81B FANCG FAT1 FAT2 FBH1 FBLIM1 FBN1 FBXL17 FBXL2 FBXO38 FCRL4 FER FER1L6 FES FGG FIP1L1 FKBP1B FKBP9 FLG FLT4 FMN2 FN1 FNDC3B FNIP1 FOXK2 FOXO6 FREM2 FREM3 FRMPD1 FRYL FSBP FSIP2 FUT8 GABRR1 GABRR3 GAD1 GALNT5 GALT GAS6 GATA3 GATAD2A GDPD5 GFPT1 GFRA1 GGACT GGCT GGT6 GIMAP8 GJC3 GJD2 GLI1 GLS GLTP GMCL1 GNG4 GOLGA6A GOLGA8S GOPC GPANK1 GPR149 GPR150 GPX1 GRAMD1C GRB10 GRIN2B GRK5 GRM1 GSPT2 GTF3C4 GTSF1L GUCY1A1 H1-5 H2BC13 H4C12 H4C4 HADHA HCN4 HDDC3 HECTD4 HELZ HERC2 HEXIM1 HIC1 HIP1R HMCN2 HMGB1 HMGB2 HMGN2 HMGXB4 HNRNPA2B1 HNRNPDL HNRNPL HNRNPUL2 HOOK2 HOXD11 HPD HPS5 HR HRAS HSF5 HSH2D HSPB2 HSPD1 HSPG2 HTR4 HUWE1 HYDIN IFNA10 IFNA13 IFNGR1 IFT81 IGBP1 IGF1R IGF2BP2 IGSF1 IKZF2 IL18R1 IL1RAPL2 IL6ST ILF2 INA INO80D INPP5B INPP5F INTS1 INTS6 INTS9 IP6K1 IQSEC1 IRX2 ITGA2B ITGAV ITGB6 ITPKA ITPR1 JCAD JPH4 JUND KALRN KAT7 KAT8 KAZN KCNA10 KCNC3 KCNJ6 KCNK3 KCNN1 KCNQ5 KIAA1191 KIAA1328 KIAA1549 KIF21A KIF27 KIFC1 KIT KLHL10 KLHL34 KLHL42 KMT2C KMT2D KPNA4 KRT20 KRT32 KRT75 KRTAP5-10 KRTAP6-2 L1TD1 LARP6 LARS2 LEF1 LENG8 LEO1 LHX1 LILRA4 LILRB4 LILRB5 LIN9 LMF2 LMO7 LOXHD1 LPAR4 LPIN1 LRBA LRIT1 LRP10 LRP1B LRP2 LRR1 LRRC10 LRRC27 LRRC4C LRRC73 LRRK2 LRRTM3 LRSAM1 LUC7L LUC7L3 LY75 MACROH2A2 MAFB MAGEB16 MAGEB2 MAGI2 MAMLD1 MAP2K3 MAP2K4 MAP3K8 MAP4 MAPK13 MAPK8IP2 MAPKAP1 MARCHF9 MARCKSL1 MARK2 MAST4 MATN4 MATR3 MBD3 MBNL3 MBTPS2 MC2R MCAT MCM2 MDM2 MED16 MEFV MEGF9 MELK MELTF METAP2 MGAM2 MICAL1 MISFA MISO1 MKI67 MLST8 MLXIP MMP15 MMP16 MMP27 MMRN1 MOB2 MOV10 MRC1 MRE11 MROH1 MRPL24 MST1 MTA2 MTERF2 MTERF4 MTSS1 MUC12 MUC16 MUC17 MUC19 MUC5B MXRA5 MYBBP1A MYCBP2 MYEF2 MYH10 MYH11 MYH7B MYO16 MYO18B MYO5A MYO5B MYRF NAA25 NAP1L4 NAV2 NBPF10 NBPF12 NBPF19 NBPF26 NBPF3 NBPF9 NCAN NCK2 NCKAP5L NCOA5 NCOR1 NDC80 NDNF NDUFA5 NDUFB10 NECTIN4 NEDD8 NEK5 NEURL4 NEUROD4 NF1 NFATC2 NFE2L3 NFX1 NHSL1 NHSL3 NIBAN2 NIN NIPA2 NLK NLRP5 NOC4L NOL12 NOL8 NOS3 NOVA2 NPAP1 NPAS3 NPIPB13 NPIPB7 NSD1 NSD2 NT5C2 NUDT13 NUDT19 NUDT22 NUMA1 NUP62 NUSAP1 NUTM2E NWD2 NXPE2 NYNRIN ODF2 OGDH OGDHL OOSP2 OPN1LW OPRK1 OR10C1 OR11H6 OR14I1 OR2B11 OR2M3 OR4F15 OR4N2 OR51T1 OR52J3 OR52N1 OR5B12 OR6N2 OR8K3 ORC4 OSBPL5 OSGEP OTOF OTUD5 OXNAD1 PAIP1 PAK2 PALS1 PALS2 PAM16 PAN2 PAPSS2 PARD6G PARVG PBDC1 PBRM1 PCDH18 PCDHA3 PCDHA6 PCDHA7 PCDHAC2 PCDHB2 PCDHB7 PCDHGA1 PCDHGC4 PCM1 PCMTD2 PCNX2 PDCL2 PDE4B PDLIM7 PDZD8 PDZK1 PDZRN3 PDZRN4 PGBD5 PHC3 PHF12 PHF20L1 PHKA2 PHLDA2 PIBF1 PIGM PIK3C3 PIK3CA PITRM1 PKN3 PLA2G7 PLAA PLCZ1 PLEC PLEK PLEKHA5 PLEKHH3 PLG PLK2 PLXNA1 PLXNA3 PLXNA4 PLXNC1 PNLIPRP2 PNPLA8 POLR1A POMP PON1 POR POTEE POU3F4 POU4F1 PPARGC1B PPP1R3F PPP1R7 PPP1R9B PPP4C PPP6R3 PPRC1 PRAMEF2 PRG4 PRIM1 PRKD1 PRKD3 PRKDC PRP4K PRPF6 PRR13 PRR23C PRR5 PRX PRXL2C PSD2 PSME1 PTPRC PTPRH PTPRK PYROXD2 QRICH2 RAB11FIP1 RAB44 RABEPK RAD18 RALB RALGPS1 RALYL RAPGEF5 RAPGEF6 RASAL3 RB1 RBKS RBM14 RBM39 RBMXL3 RCHY1 RECK RELCH REPS2 REV1 REV3L RFNG RFX7 RGN RGS22 RHBDD3 RHOJ RIC1 RIF1 RIMBP2 RIOK3 RIPK1 RNASEH2B RNF121 RNF187 RPGRIP1L RPL35 RPL6 RPS3A RPS6KA6 RSAD2 RUSC1 RYR1 RYR3 SACS SAMD4A SARM1 SARNP SARS2 SCLT1 SCLY SCMH1 SCN2A SCPEP1 SCRN1 SCUBE3 SCYL1 SDC2 SDK1 SDK2 SEC14L5 SELENOS SELP SELPLG SEMA6B SENP5 SEPSECS SERINC3 SERPINA11 SERPINA4 SERPIND1 SETMAR SF3B3 SH2B2 SH3KBP1 SHC2 SIAE SIM2 SIN3A SIPA1L2 SLC10A1 SLC16A7 SLC17A1 SLC24A4 SLC27A5 SLC2A10 SLC35G6 SLC39A10 SLC3A2 SLC5A9 SLC6A18 SLC6A2 SLC6A8 SLC8A2 SLC9A3 SLF2 SLFN12L SLK SMARCE1 SMCHD1 SMG9 SNF8 SNRNP200 SNTG1 SOAT2 SOCS2 SOD1 SOX2 SP1 SP6 SPATA16 SPATA31A7 SPDYA SPESP1 SPG11 SPHK2 SPHKAP SPINK5 SPNS3 SPOCK1 SPRR3 SSH2 STAT1 STAT2 STRA8 STRAP STS STXBP3 STXBP4 SUFU SURF6 SYCP2 SYNE2 SYNGR3 TAF2 TAF4 TAF7L TAFAZZIN TAMALIN TARS3 TASOR TBC1D10C TBCCD1 TBCD TCF20 TDRD7 TECPR2 TEKT1 TEP1 TEX10 TEX13C TEX261 TFAP2B TFEB TGFB1 TGFBI TGIF2LX THOC2 THOP1 THRAP3 TINF2 TLCD1 TLE5 TLNRD1 TLR3 TM6SF2 TM9SF1 TMCO4 TMEM131 TMEM151A TMEM214 TMEM219 TMEM247 TMEM276 TMEM9B TMIGD2 TMPRSS15 TNFSF14 TNN TNRC6C TP53 TPO TPRKB TRAF3IP3 TRANK1 TRAPPC11 TRAPPC12 TRAPPC14 TRIM51G TRIM55 TRIP11 TRIP4 TRPC7 TSC2 TSEN54 TSSK1B TTC7A TTC8 TTN TUBB6 TUT4 UACA UBE2O UBE2QL1 UBE4B UBQLN1 UBQLN2 UBR3 ULK2 ULK3 ULK4 UMPS UNC119 UNC5A UNC80 UNKL UPF3A URI1 USF3 USHBP1 USP10 USP17L2 USP19 USP22 USP24 USP29 USP30 VAT1L VMP1 VN1R2 VPS13D VPS39 VPS51 VPS8 VWA5B1 VWF WDR36 WDR41 WDR64 WDR81 WDR87 WNK3 WNK4 WTAP WWC2 XDH YLPM1 ZAR1L ZBTB14 ZBTB42 ZBTB8B ZFAND2B ZFAND4 ZFHX2 ZFHX4 ZFP2 ZFP64 ZGRF1 ZHX1 ZNF250 ZNF280A ZNF280C ZNF280D ZNF283 ZNF319 ZNF354C ZNF407 ZNF426 ZNF429 ZNF43 ZNF430 ZNF473 ZNF485 ZNF513 ZNF525 ZNF555 ZNF560 ZNF579 ZNF594 ZNF595 ZNF608 ZNF611 ZNF618 ZNF630 ZNF653 ZNF655 ZNF662 ZNF680 ZNF681 ZNF687 ZNF689 ZNF723 ZNF737 ZNF80 ZNF804A ZNF814 ZNF83 ZNF92 ZNF93 ZSCAN5C
Column: 40478_2025_2001_MOESM4_ESM.xlsx-LumB-Hugo_Symbol

Genes (1911): A2M AATF ABCA1 ABCA12 ABCA13 ABCA7 ABCA8 ABCB1 ABCB5 ABCB7 ABCB9 ABCC3 ABCC5 ABCC8 ABL1 ABTB1 ACACA ACADVL ACAP3 ACD ACE2 ACER1 ACOX3 ACSF3 ACSM3 ACTG1 ACTL6A ACTL9 ACTN2 ACTN4 ACVR1 ACVR1B ACVR2A ADAM12 ADAM20 ADAM29 ADAMTS15 ADAMTS17 ADAMTS20 ADAMTS7 ADCY1 ADCY3 ADCY4 ADCY9 ADGRE5 ADGRF3 ADGRF5 ADGRG2 ADGRG6 ADGRL2 ADGRV1 ADORA2A ADPRHL1 ADRA2C ADRB2 ADSS2 AFDN AFF3 AFG2A AFP AGO4 AHCYL1 AHI1 AHNAK AIPL1 AJAP1 AKAP12 AKAP13 AKAP3 AKAP9 ALDH1A1 ALDH8A1 ALK ALMS1 ALOXE3 AMBN AMELX AMER1 AMMECR1 AMMECR1L AMOT AMOTL2 AMPH AMT ANGEL2 ANGPT1 ANGPTL5 ANHX ANK2 ANKRD13D ANKRD17 ANKRD30B ANKRD34A ANKRD36B ANKRD65 ANO3 ANO8 ANTXRL ANXA7 ANXA8L1 AOX1 AP1G1 AP1G2 AP2B1 AP3B2 APBA1 APC2 APCDD1L APLF APOL2 APRT AQP10 AR ARAF ARAP1 ARAP3 ARC ARFGAP1 ARFGAP3 ARHGAP10 ARHGAP15 ARHGAP18 ARHGAP23 ARHGAP24 ARHGAP29 ARHGAP33 ARHGAP40 ARHGAP45 ARHGAP5 ARHGEF1 ARHGEF11 ARHGEF15 ARHGEF2 ARHGEF40 ARHGEF7 ARID1A ARID1B ARID5B ARL14EPL ARL6IP4 ARMC10 ARMC6 ARMCX1 ARMCX4 ARRDC1 ARRDC3 ARRDC4 ARSD ARSJ ARX ASAH2 ASB14 ASH1L ASIC2 ASNSD1 ASPM ASPRV1 ASXL1 ATAD5 ATAT1 ATCAY ATG16L1 ATG2A ATG2B ATMIN ATP10B ATP10D ATP11C ATP13A1 ATP13A3 ATP1A1 ATP2C1 ATP2C2 ATP6V0A2 ATP7B ATP8A2 ATP8B1 ATRNL1 ATRX ATXN1 ATXN2L ATXN7 AVL9 B3GALNT2 B3GNT2 B3GNT8 B4GALT5 BAAT BABAM2 BAG6 BAHCC1 BAHD1 BAIAP2 BAP1 BAX BAZ1A BBS12 BBS9 BCAN BCDIN3D BCKDHA BCL11A BCL2L1 BCL7B BCL9 BCL9L BCOR BEND4 BEST1 BEST3 BICC1 BICD1 BICRA BIRC6 BLTP1 BLTP2 BLVRB BMAL1 BNIP5 BOP1 BPTF BRCA2 BSN BTN1A1 BTN2A2 BTNL8 BUB1B BYSL C10orf71 C13orf42 C16orf96 C19orf18 C1QTNF4 C1QTNF6 C1orf35 C2orf78 C6 C6orf132 C8orf34 C9orf43 CABLES1 CACNA1C CACNA1H CADM4 CALHM3 CALHM5 CALML5 CAMK2B CAMSAP1 CAMSAP3 CAPN12 CAPN15 CAPN7 CAPRIN2 CARD11 CARNMT1 CASK CASKIN1 CASS4 CASZ1 CBARP CBFA2T2 CBLC CBR1 CBX2 CCDC149 CCDC178 CCDC181 CCDC185 CCDC198 CCDC40 CCDC57 CCDC85A CCDC9 CCDC9B CCNB3 CCND2 CCNDBP1 CCNF CCNO CCNP CCPG1 CCR3 CCR9 CCT8L2 CD163L1 CD300LD CD37 CD93 CDC37L1 CDC6 CDH22 CDH4 CDH7 CDH8 CDK12 CECR2 CELF1 CELF3 CENPF CENPVL3 CEP135 CEP162 CEP250 CEP85 CEP95 CERS3 CERT1 CFAP251 CFAP298 CFAP46 CFAP47 CFAP91 CFHR3 CFTR CGN CHD4 CHD6 CHD9 CHEK2 CHID1 CHM CHPT1 CIB3 CIC CIMAP2 CKAP5 CLC CLDN23 CLEC18B CLIP3 CLK3 CLOCK CLPX CLSPN CLSTN2 CLTC CNGA1 CNKSR2 CNNM1 CNOT1 CNOT12 CNTF CNTN5 CNTNAP5 COA6 COBLL1 COG3 COL14A1 COL16A1 COL19A1 COL24A1 COL25A1 COL2A1 COL4A2 COL4A5 COL5A1 COL5A3 COL6A2 COL6A6 COL8A2 COL9A1 COMMD1 COQ2 COQ7 COQ8B CPA5 CPAP CPB1 CPEB1 CPLANE1 CPN2 CPS1 CPSF6 CPSF7 CR1 CRACD CRACR2A CRAT CREB3L4 CREBBP CRTC2 CRY2 CRYBG3 CRYGB CRYGC CSF3R CSMD1 CSMD3 CSN3 CSNK1A1 CSPP1 CTAGE6 CTBP2 CTCFL CTDP1 CTNNA2 CTNNBL1 CTNND2 CTSH CTSS CTTNBP2 CUL4A CXXC4 CYBC1 CYP24A1 CYP2U1 CYP39A1 CYP4F12 CYP4V2 DAB1 DAPK1 DAPK2 DAZAP1 DBX1 DCAF12L1 DCC DCHS1 DCHS2 DDC DDX59 DDX60 DENND1C DENND2B DENND4A DENND5B DERA DESI2 DGKD DGUOK DHDH DHRS1 DHRS3 DHX37 DHX58 DIAPH3 DIP2A DIP2C DIPK1C DISP2 DKC1 DLGAP4 DLL1 DLL3 DLX1 DLX3 DMBT1 DMRTA2 DMXL1 DNAAF11 DNAAF9 DNAH10 DNAH11 DNAH14 DNAH2 DNAH6 DNAH7 DNAH8 DNAH9 DNAJC1 DNAJC6 DNER DNHD1 DNMT1 DOCK1 DOCK11 DOCK3 DOCK4 DOCK5 DOHH DPPA4 DPYD DRC7 DRD2 DSG4 DST DTX2 DUOX2 DUSP10 DUSP15 DUSP21 DXO DYNC1H1 DYSF DYTN DZIP1 DZIP3 E2F2 EBLN1 ECEL1 ECHDC3 ECPAS ECT2L EDEM1 EDN2 EEF2K EFCAB8 EFR3A EFR3B EGFLAM EGFR EGLN2 EHMT1 EIF3A EIF3CL EIF3H EIF4G1 ELAC2 ELAVL3 ELMOD2 ELOA ELOF1 EMG1 EMILIN1 EML2 EML3 EML6 ENAM ENTPD8 EPB41L2 EPB41L3 EPG5 EPHA1 EPHA4 EPHB1 EPHX2 EPM2A EPN3 EPRS1 EPS8L2 ERAP2 ERBB4 ERCC6L2 ERICH2 ERICH3 ERICH6 ERVFRD-1 ESCO1 ESR1 ESX1 ETFDH ETV3 ETV6 EXOC2 EXOC5 EXOG EYS EZHIP FABP4 FAH FAM110B FAM114A1 FAM117B FAM135B FAM161B FAM170A FAM20B FAM20C FAM217A FAM219A FAM222A FAM227B FAM229A FAM47A FAM53B FAM90A1 FAT1 FAT2 FAT4 FATE1 FBL FBP2 FBRSL1 FBXL14 FBXL7 FBXO10 FBXO21 FBXO22 FBXO40 FBXO42 FBXW7 FCAR FCGBP FCRL3 FDFT1 FDXACB1 FER FER1L6 FEZF1 FGFR1OP2 FGFR4 FGFRL1 FGGY FHIP1A FHOD3 FIP1L1 FKBP6 FLG FLG2 FLII FLOT2 FMN2 FMO1 FOS FOXC1 FOXD3 FOXD4 FOXI2 FOXL2 FOXN1 FOXO3 FOXP3 FPR1 FRAS1 FRAT2 FREM1 FRMD7 FRMPD1 FRMPD3 FRMPD4 FRY FRYL FSD1 FSIP2 FTCD FTSJ1 FURIN FUT2 FUT4 FXYD5 FYB2 FZD5 FZD8 G6PC2 GAA GAB2 GAB4 GABRA6 GABRG3 GADL1 GAL3ST2 GALNT16 GALNT5 GAREM1 GAREM2 GARIN4 GARIN5A GARNL3 GART GAS2 GAS2L2 GASK1B GCC2 GCN1 GCNA GCNT3 GDF1 GGN GGNBP2 GGT5 GJA10 GJA9 GK2 GLB1L2 GLDC GLI3 GLIPR1L2 GLP1R GM2A GMIP GMPPB GMPR2 GNAQ GNL3L GOLGA4 GOLGA6C GOLGA8K GON4L GOPC GPAT2 GPATCH2L GPM6A GPR107 GPR146 GPR180 GPR39 GPR52 GPR78 GPRASP2 GRAMD1C GRB7 GREB1 GRIA1 GRIA2 GRID1 GRIK3 GRIK5 GRIP2 GRM3 GRPEL1 GSC GSDMD GSDME GSE1 GSPT2 GTF3C1 GTPBP2 GUCY1A2 GUCY2C GYPE GYS1 H1-0 H1-2 H1-8 H2BC13 H2BC8 H4C12 H4C3 H4C4 H6PD HACD2 HARS1 HAUS6 HAUS8 HCFC1 HCFC2 HCLS1 HCN1 HCN4 HDGFL2 HEATR5A HECTD3 HEG1 HELZ HELZ2 HEPHL1 HERC1 HERC3 HES2 HGF HGSNAT HIC1 HIF1AN HIP1 HIP1R HIRIP3 HK2 HK3 HLA-A HLA-B HLA-C HLA-DPA1 HLCS HMCN1 HMGB3 HMGN2 HNRNPA3 HNRNPD HOXA13 HOXA5 HOXB1 HOXB6 HOXD4 HPRT1 HPS3 HPS4 HPSE2 HRNR HSH2D HSPA12A HSPA13 HSPA6 HSPA8 HSPB9 HSPG2 ICAM1 ICAM3 IDH2 IDH3B IDNK IFNA6 IFNAR1 IFNAR2 IFNGR1 IFNL3 IFRD1 IGDCC4 IGFN1 IGHMBP2 IGSF9B IKZF1 IKZF2 IKZF3 IL17RB IL20RB IL21 IL36A IL4R IL6ST ILDR2 IMPDH1 INO80D INTS5 INTS6 INTS9 IPO8 IQCF6 IQCJ IQGAP2 IQGAP3 IQSEC2 IRAG1 IRX5 ITGA1 ITGA8 ITGA9 ITGAD ITGB6 ITGBL1 ITPRIPL1 ITSN1 JAG1 JAK1 JPH1 JTB JUP KANK2 KANSL1 KAT14 KATNIP KBTBD12 KCNC1 KCND2 KCNG1 KCNH4 KCNH5 KCNH6 KCNH7 KCNH8 KCNJ6 KCNK1 KCNK18 KCNQ3 KCNT2 KCTD18 KCTD3 KCTD6 KDM4B KDM4D KDM5C KDM7A KDR KHDRBS1 KIAA0408 KIAA1217 KIAA1549L KIAA1671 KIF13A KIF18A KIF1B KIF26A KIF6 KIF7 KIFC2 KIR3DL1 KIRREL1 KLC2 KLF10 KLHDC7B KLHL26 KLHL41 KLHL42 KLRF1 KMT2A KMT5A KNTC1 KRABD4 KRIT1 KRR1 KRT1 KRT17 KRT23 KRT27 KRT6A KRT84 KRTAP10-8 LACTBL1 LAMB1 LAMB3 LAMB4 LAMC2 LAMP1 LANCL3 LATS1 LBHD1 LBX2 LCA5L LCN1 LCOR LCTL LEKR1 LGR4 LGR5 LGR6 LHCGR LHX1 LIG3 LILRA1 LILRA4 LIX1 LIX1L LMLN LMNTD1 LMTK3 LNPK LPL LPO LRATD2 LRCH1 LRFN3 LRGUK LRP1B LRP4 LRRC19 LRRC24 LRRC47 LRRC55 LRRC66 LRRD1 LRRTM1 LSM14A LSR LTA4H LTBP4 LTN1 LY75 MAFB MAGEA8 MAGEB16 MAGEB17 MAGEC2 MAGED2 MAGI2 MAGOH MALRD1 MALSU1 MAMDC4 MAMLD1 MAN2A2 MAP10 MAP1A MAP3K13 MAP4 MAP4K1 MAP4K5 MAPK10 MAPT MARCKS MARF1 MARVELD2 MASP1 MATN2 MBD3L2 MBNL2 MBOAT2 MBOAT7 MBTD1 MCF2L2 MCM10 MCM2 MCTP2 MCU MDN1 MECOM MED12 MED13 MED16 MED23 MEDAG MEI1 MEIS3 METTL3 MFN1 MIA2 MICAL1 MICAL2 MICU3 MIDEAS MIEF2 MIGA1 MIIP MIMS2 MIS18BP1 MLF1 MLXIP MMD2 MMP12 MMP24OS MMRN1 MMRN2 MN1 MOCS1 MOS MPHOSPH8 MRNIP MROH1 MROH2B MROH5 MRPL9 MRPS18A MRPS28 MS4A12 MT1HL1 MTA2 MTCL1 MTCL2 MTF1 MTMR10 MTMR14 MTREX MUC16 MUC17 MUC19 MUC22 MUC4 MUC5B MUSK MVB12A MXD3 MYB MYBPHL MYCN MYH13 MYH14 MYH2 MYH7 MYH7B MYL5 MYLK MYO15A MYO16 MYO3B MYO5B MYO7A MYO9A MYOD1 MYOT MYSM1 MYT1L MZT2B N4BP2L2 NAGA NALF1 NAP1L3 NAPRT NBEA NBEAL1 NBPF12 NCAN NCK2 NCKAP5 NCKAP5L NCKIPSD NCOA2 NCOA4 NCOR2 NDUFA5 NECAB3 NECTIN2 NEDD1 NEIL1 NEK1 NEK5 NEK8 NES NFASC NFIX NFKBIE NFRKB NFX1 NGFR NHLRC3 NHS NHSL3 NIN NIPBL NKAIN1 NKX2-6 NLRC5 NLRP5 NMT1 NNT NOCT NOG NOM1 NOP14 NOS1 NOS3 NOTCH3 NOTUM NPAS4 NPAT NPIPB3 NPIPB8 NPL NR1H3 NRAP NRG3 NRP2 NRSN1 NSD3 NT5C1A NTN1 NUCB2 NUDCD1 NUDT19 NUP153 NUP188 NUP205 NUP210L NUTM2B NXF3 NXPE4 NYNRIN OAS2 OASL OBSCN OBSL1 OCA2 ODAD3 OGDH OGDHL OLAH OLFML2A OOEP OOSP2 OPLAH OPN4 OPRK1 OPTC OR10G9 OR10K2 OR11H6 OR13D1 OR1C1 OR1J1 OR2A12 OR2G3 OR2M3 OR2M5 OR2T8 OR4D9 OR4F15 OR4K13 OR4K5 OR4L1 OR4N2 OR51B2 OR51B6 OR51T1 OR52E8 OR52J3 OR52K2 OR52N4 OR5H1 OR5K2 OR5L1 OR6N2 OR8A1 OR8H3 OR9G4 OSGIN2 OTOF OVCH1 P3H3 PACSIN3 PAH PALMD PANK1 PANK3 PAPLN PAPPA2 PAQR9 PARG PAX2 PAX4 PCCA PCDH18 PCDH19 PCDH9 PCDHA6 PCDHA8 PCDHB15 PCDHB7 PCDHGA3 PCDHGA6 PCDHGB1 PCDHGB4 PCDHGC3 PCLO PCM1 PCNT PCNX2 PCOLCE2 PCSK5 PCSK6 PDCD11 PDE1C PDE3A PDE4C PDE5A PDK1 PDK3 PDLIM7 PDZD2 PDZD8 PEAK1 PFDN5 PGLYRP2 PGRMC1 PHACTR4 PHB2 PHC1 PHEX PHKA1 PHKB PHLDB2 PIEZO2 PIGB PIGV PIGZ PIK3C2B PIK3R5 PKD1 PKD1L1 PKHD1 PKHD1L1 PKLR PKM PKP2 PLA2G4D PLA2R1 PLAGL1 PLCD4 PLCG1 PLCL2 PLEC PLEKHA4 PLEKHA5 PLEKHA6 PLEKHF2 PLEKHG1 PLEKHG2 PLEKHG4B PLEKHG7 PLEKHO1 PLIN2 PLK3 PLOD3 PLXNA2 PLXNB2 PM20D2 PNISR PNMA6E PNMA6F PNPT1 PODNL1 PODXL2 POGLUT2 POLE POLG POLR2A POLR2B POLR3B POMC POMT2 PON1 POPDC1 POR POTEC POTEE POTEH POTEI POU5F1B PPFIA4 PPFIBP1 PPIAL4A PPL PPM1H PPP1R12C PPP1R15A PPP1R37 PPP1R8 PPP2R1A PPP2R2D PPP2R3B PPP3CA PPP4R1 PPP4R3C PPP6R3 PRAMEF13 PRAMEF33 PRDM16 PRDM2 PRDM9 PREPL PREX1 PREX2 PRG4 PRKAA1 PRKAA2 PRKCD PRKCQ PRKD2 PRKDC PRL PRMT6 PRNP PROB1 PROZ PRPF39 PRPF40B PRPF8 PRRT1 PRRX2 PRSS54 PRUNE2 PSMD13 PTEN PTGER1 PTGER2 PTHLH PTK2B PTK7 PTP4A3 PTPN13 PTPN22 PTPRB PTPRD PTPRH PTPRN2 PTPRO PTPRQ PTTG1IP PUM1 PURG PXDNL PYCR2 PYGB PZP R3HDM1 RAB11FIP2 RAB33B RAB39A RAB3B RABGGTB RABL6 RACGAP1 RAD51AP2 RALGAPA2 RANBP6 RAP1B RAPH1 RARS1 RASSF4 RASSF5 RB1 RBBP6 RBFA RBM17 RBM3 RBP5 RC3H2 RCAN1 RCC2 RCCD1 RCOR2 RDH14 RECK RELCH RELN REPS2 RETNLB REXO1 REXO5 RFC3 RFPL3 RGL2 RGN RGPD4 RGS2 RHBDD1 RHOBTB1 RHPN1 RHPN2 RIC1 RICTOR RIGI RIIAD1 RIMBP2 RIMKLB RIMOC1 RIMS4 RIN3 RIPK1 RLN2 RMDN2 RMDN3 RNASEH2A RNF112 RNF121 RNF125 RNF168 RNF213 RNF220 RNF39 RNF40 RNLS ROBO3 ROS1 RP1 RP1L1 RPAP1 RPL18 RPLP0 RPS3A RPS6KA2 RPS6KA4 RRBP1 RREB1 RSF1 RSPH4A RTCA RTL1 RTN4 RUSF1 RWDD4 RXRB RXYLT1 RYR1 RYR2 SACK1A SACS SAFB SAMD4B SAMD9L SART3 SASH1 SBK1 SBK2 SBNO2 SCAF1 SCAMP5 SCAPER SCARF2 SCLT1 SCLY SCML2 SCN4A SCN5A SCO1 SCX SDHA SDHB SDK2 SDS SEC14L5 SEC16A SEC16B SECISBP2L SELP SEMA3B SEMA3D SEMA3E SEMA4D SEMA6D SEMA7A SEPTIN10 SEPTIN11 SEPTIN5 SERINC3 SERPINA12 SERPINA9 SERPINB1 SERPINB2 SERPINB7 SETD1B SETD2 SEZ6L SF3B1 SH3RF3 SHANK1 SHC3 SHF SHLD2 SHPRH SHROOM2 SI SIAE SIGLEC11 SIGLEC6 SIL1 SIN3B SIPA1L3 SIRPD SIRT7 SKI SKP2 SLAMF6 SLC10A6 SLC12A1 SLC16A7 SLC17A8 SLC18A2 SLC25A16 SLC25A25 SLC25A31 SLC2A9 SLC34A3 SLC35G5 SLC39A2 SLC41A1 SLC44A2 SLC45A4 SLC46A2 SLC47A2 SLC4A11 SLC5A2 SLC5A7 SLC9A9 SLC9B2 SLCO5A1 SLF1 SLFN12 SLITRK5 SLK SLTM SLX9 SMAP1 SMARCA2 SMC6 SMCHD1 SMG6 SMIM18 SMPD4 SMYD1 SNTB1 SNTG1 SNX15 SNX25 SNX27 SNX31 SOCS6 SON SORCS1 SORCS2 SOS1 SOS2 SOX1 SOX13 SOX2 SOX6 SP6 SPACA7 SPAG11A SPAG6 SPAG9 SPANXN5 SPART SPATA31H1 SPDYE6 SPECC1L SPG11 SPG7 SPHK1 SPOCK3 SPON1 SPRED1 SPRED2 SPRR2G SPSB1 SPTA1 SPTAN1 SPTBN1 SRCAP SRF SRL SRPK2 SRRT SRSF6 SSNA1 ST3GAL3 ST8SIA1 ST8SIA4 STAB1 STAC3 STAG1 STARD5 STARD8 STBD1 STEAP4 STIL STK11 STK11IP STK31 STK32A STK33 STOML2 STPG2 STRA6 STRIP1 STX3 STX8 STXBP2 SUCO SUFU SUGT1 SULT1C4 SUPT5H SUPT6H SUSD1 SUV39H1 SV2B SV2C SYCP2L SYK SYN3 SYNE1 SYNGAP1 SYNJ1 SYNPO2 SYT3 SYT5 SYTL3 SYTL5 TACC2 TACR3 TAF1 TAF13 TAF1A TAF1L TAF4 TAGLN TAPBP TARM1 TAS2R40 TBC1D10B TBC1D10C TBC1D31 TBC1D5 TBCB TBCCD1 TBCE TBX19 TBX20 TBX3 TCF7L1 TCHHL1 TCTN2 TCTN3 TDRD7 TDRD9 TEC TEF TEKTL1 TENM3 TENM4 TENT5C TEP1 TERT TET2 TEX13C TEX15 TEX35 TFE3 TGFBRAP1 THNSL1 THNSL2 THSD1 THSD7B TIA1 TIMM44 TINAG TLCD2 TLCD5 TLK1 TLN1 TLNRD1 TLR3 TLR5 TM4SF5 TMC1 TMC2 TMC5 TMCC2 TMEFF2 TMEM102 TMEM132C TMEM160 TMEM184A TMEM185A TMEM190 TMEM215 TMEM222 TMEM236 TMEM52B TMEM74B TMEM94 TMLHE TMPPE TMPRSS11D TMPRSS11F TMTC2 TNFAIP2 TNFRSF11A TNFRSF6B TNIP2 TNP2 TNRC18 TNS1 TNS3 TOR1AIP1 TOR4A TP53 TP53BP1 TP53I3 TP53INP2 TP63 TPX2 TRANK1 TRIM16 TRIM77 TRIO TRIP12 TRMT1L TRPM4 TRPM7 TRPM8 TRPS1 TRPV1 TRRAP TSC22D4 TSHR TSHZ2 TSHZ3 TSPOAP1 TSSK1B TSSK2 TTC12 TTC34 TTC39C TTC6 TTLL11 TTLL5 TTLL6 TTLL7 TTLL8 TTN TUT1 TXNRD2 TYMP TYW1B UBA1 UBE3B UBR5 UBTF UBXN10 UCMA UGT8 ULK1 ULK2 UNC13B UNC13C UNC5B UNC5D UNC80 UNC93A UPF2 UPK1A URB2 USF3 USH2A USHBP1 USP17L7 USP22 USP34 USP45 USP5 USP50 USP54 USP7 UTP20 VANGL1 VAV2 VCAM1 VEGFC VGLL2 VIM VIRMA VKORC1 VMP1 VN1R2 VPS11 VPS13B VPS13C VPS13D VPS16 VPS35L VPS41 VPS51 VSIG10L VSIG8 VWA1 VWF WAPL WAS WBP1 WBP1L WBP2 WDFY1 WDFY4 WDHD1 WDR45 WDR49 WDR6 WDR62 WDR88 WDR90 WDR97 WFIKKN2 WIPF3 WNK1 WNK2 WNT3A WNT9B WRAP53 WRN XPO4 XPOT XRCC6 XXYLT1 YBX2 YEATS2 ZBBX ZBED11 ZBED3 ZBED4 ZBED5 ZBTB17 ZBTB7B ZBTB8B ZCCHC14 ZDHHC11B ZDHHC21 ZFAND4 ZFAT ZFHX3 ZFHX4 ZFP64 ZFYVE9 ZKSCAN1 ZKSCAN2 ZNF157 ZNF221 ZNF236 ZNF287 ZNF316 ZNF333 ZNF347 ZNF416 ZNF423 ZNF429 ZNF43 ZNF440 ZNF469 ZNF479 ZNF485 ZNF493 ZNF497 ZNF503 ZNF513 ZNF516 ZNF532 ZNF554 ZNF568 ZNF592 ZNF608 ZNF610 ZNF623 ZNF630 ZNF675 ZNF681 ZNF708 ZNF724 ZNF730 ZNF746 ZNF780A ZNF785 ZNF793 ZNF808 ZNF831 ZNF84 ZNF845 ZNF85 ZNF865 ZNFX1 ZNRF2 ZRANB2 ZRANB3 ZSWIM5 ZSWIM8
Column: 40478_2025_2001_MOESM4_ESM.xlsx-Basal-Hugo_Symbol

Paper: PMC12070617 (part 1 of 2)
